Source: Rummagene, which extracts columns of genes from supplementary tables. Genes are given as human symbols even where the study used another organism, and not in the table's order.

Genes (1715): A2M AAR2 AARS2 AATF ABCE1 ABCF1 ABCF2 ACAT1 ACIN1 ACOT9 ACP3 ACTA1 ACTB ACTL6A ACTN4 ACTR2 ACTR3 ACTR6 ADAR ADH5 ADK ADNP AFG3L2 AGK AGRN AHCTF1 AHCY AHNAK AHSG AIFM1 AIMP1 AK2 AK3 AKAP8 AKAP8L ALB ALDH18A1 ALDH1B1 ALDH1L2 ALDH2 ALDH3A2 ALDH5A1 ALDH7A1 ALDOA ALDOB ALDOC ALYREF AMY1A ANAPC1 ANAPC4 ANAPC7 ANP32B ANXA1 ANXA2 ANXA4 ANXA7 AP2B1 APEX1 APOBEC3D APRT AQR ARCN1 ARF3 ARF4 ARG1 ARGLU1 ARHGDIA ARID2 ARIH1 ARL6IP4 ARMCX3 ARPC1A ARPC4 ARPC5 ARRB2 ASPRV1 ATAD3A ATAD3B ATF7IP ATP12A ATP1A1 ATP1B3 ATP2A2 ATP2B1 ATP5F1A ATP5F1B ATP5F1C ATP5F1D ATP5ME ATP5MF-PTCD1 ATP5MG ATP5PB ATP5PF ATP6V1A ATP6V1F ATP6V1H ATRX ATXN10 AZGP1 BACC1 BAG2 BAG3 BANF1 BAZ1A BAZ1B BAZ2A BCAM BCAS2 BCL2L2 BCLAF1 BCOR BCORL1 BDH2 BFSP2 BLMH BMI1 BMS1 BOLA2 BOP1 BPTF BRD2 BRD4 BRIX1 BRPF1 BSG BTF3 BTF3L4 BUB3 BYSL BZW1 C11orf98 C1QBP C9orf78 CACYBP CAD CADM1 CADM4 CALD1 CALM2 CALML3 CALML5 CALR CALU CAND1 CAND2 CANX CAP1 CAPN1 CAPZA1 CAPZA2 CAPZB CARHSP1 CASP14 CAT CBX1 CBX2 CBX3 CBX4 CBX5 CBX6 CBX7 CBX8 CCAR2 CCDC12 CCDC137 CCDC47 CCDC8 CCDC88A CCN2 CCT2 CCT3 CCT4 CCT5 CCT7 CCT8 CD2BP2 CDC16 CDC23 CDC26 CDC27 CDC40 CDC42 CDC42EP1 CDC45 CDC5L CDC7 CDC73 CDCA5 CDCA7L CDH2 CDIPT CDK1 CDK11B CDK2 CDK5 CDK5RAP1 CDK7 CDKAL1 CDKN2A CDSN CEBPZ CECR2 CEL CELA3B CENPB CENPV CEP170 CEPT1 CFL1 CHAF1A CHAF1B CHAMP1 CHCHD3 CHCHD4 CHD1 CHD1L CHD2 CHD4 CHD5 CHD7 CHERP CHLSN CHMP4B CHORDC1 CHP1 CHTOP CIAO2B CIRBP CKAP5 CLGN CLIC1 CLIC3 CLPB CLPX CLTC CMAS CMPK1 CNDP2 CNIH4 CNP COA3 COL1A1 COPA COPB1 COPB2 COPE COPZ1 COQ8A COQ8B COTL1 COX4I1 COX6C COXFA4 CPA1 CPA4 CPNE1 CPOX CPSF1 CPSF2 CPSF3 CPSF4 CPSF6 CPSF7 CPT1A CPVL CREB1 CRKL CRNKL1 CRNN CRYAB CSDE1 CSE1L CSN1S1 CSN2 CSNK2A1 CSNK2A2 CSNK2B CSRP1 CST1 CST6 CSTA CTBP1 CTBP2 CTDSPL2 CTNNA1 CTNNBL1 CTNND1 CTR9 CTRC CTSA CTSC CTSD CTSV CTTN CUL7 CUTA CWC15 CWC22 CYC1 DAP3 DARS1 DARS2 DAXX DBI DBN1 DBT DCAF1 DCAF7 DCAKD DCD DCTN2 DCUN1D5 DCXR DDA1 DDB1 DDOST DDX1 DDX10 DDX17 DDX18 DDX20 DDX21 DDX23 DDX24 DDX27 DDX39A DDX3X DDX41 DDX46 DDX47 DDX49 DDX5 DDX50 DDX51 DDX52 DDX54 DDX56 DECR1 DEK DENR DHCR24 DHCR7 DHRS7B DHX15 DHX16 DHX30 DHX37 DHX8 DHX9 DICER1 DIMT1 DIS3 DKC1 DLAT DLST DMAP1 DMBT1 DMKN DNAJA1 DNAJA2 DNAJA3 DNAJB11 DNAJB12 DNAJB6 DNAJC16 DNAJC9 DNM3 DNMT3A DNTTIP2 DOCK7 DPF2 DPM1 DPY30 DR1 DRG1 DSC1 DSC2 DSC3 DSG1 DSG2 DSP DSTN DUSP11 DYNC1H1 DYNC1I2 DYNLL1 EBNA1BP2 ECM1 EED EEF1A2 EEF1B2 EEF1D EEF1G EEF2 EFHD2 EFTUD2 EHMT1 EHMT2 EIF1 EIF1AY EIF2S1 EIF2S2 EIF2S3 EIF3G EIF3I EIF3J EIF4A1 EIF4A3 EIF5A EIF6 ELAVL1 ELOB ELOC ELP1 EMD EMILIN1 ENO1 ENO3 ENPP5 EPB41L3 EPB41L5 EPPK1 EPRS1 ERAL1 ERCC2 ERCC6L ERH ERI3 ERLIN2 ERO1A ERO1B ERP29 ESF1 ESRRA ESYT2 ETFA ETFB EVPL EXOC1 EXOC4 EXOC5 EXOSC10 EXOSC2 EXOSC6 EXOSC7 EZH2 FABP3 FABP5 FADS2 FAF2 FAHD2A FAM120A FAM133B FANCD2 FANCI FAR1 FARSA FASN FASTKD2 FASTKD4 FASTKD5 FAU FBL FBLN7 FBRS FDFT1 FECH FEN1 FHL1 FIP1L1 FKBP2 FKBP3 FKBP8 FLG FLG2 FLNA FLNB FOXP1 FOXRED1 FRG1 FTH1 FTSJ3 FUBP3 FUS FYTTD1 GANAB GAPDH GAR1 GART GAS2 GATAD2A GATAD2B GBA1 GCAT GCDH GCN1 GDI2 GEMIN4 GFM1 GGCT GGH GID8 GIPC1 GLRX GLUD1 GLUL GLYR1 GMFB GMPS GNAI2 GNAI3 GNAS GNL2 GNL3 GNL3L GNPNAT1 GNS GP2 GPATCH4 GPD1L GPI GRB2 GRN GSN GSTO1 GSTP1 GTF2I GTF3C1 GTF3C2 GTF3C3 GTF3C4 GTF3C5 GTPBP4 GZF1 H1-0 H1-10 H1-3 H2AC18 H2AC21 H2AC25 H2AZ1 H2BC18 H3C15 H4C1 HACD3 HADHA HADHB HAL HARS1 HAT1 HAUS6 HAUS8 HAX1 HBA1 HBB HBD HBG1 HDAC1 HDAC2 HDGF HDGFL2 HDGFL3 HDHD5 HDLBP HEATR1 HELLS HIC2 HIGD2A HINT1 HK2 HLA-C HLTF HM13 HMG20A HMGA1 HMGB1 HMGXB4 HMOX1 HNRNPA0 HNRNPA1 HNRNPA2B1 HNRNPA3 HNRNPAB HNRNPC HNRNPD HNRNPDL HNRNPF HNRNPH1 HNRNPH2 HNRNPH3 HNRNPK HNRNPL HNRNPLL HNRNPM HNRNPR HNRNPU HNRNPUL1 HNRNPUL2 HOXA10 HOXA5 HOXB9 HP1BP3 HPRT1 HRNR HSD17B10 HSD17B11 HSD17B12 HSDL2 HSP90AA1 HSP90AB1 HSP90B1 HSPA1A HSPA5 HSPA8 HSPA9 HSPB1 HSPD1 HSPE1 HSPG2 HSPH1 HTATSF1 HUWE1 HYOU1 IARS1 IARS2 IDE IDH1 IDH2 IDH3B IGF2BP1 IGF2BP2 IGF2BP3 IGFN1 IGLL5 IK IL1RN IL36G ILF2 ILF3 IMMT IMP3 IMPA1 IMPA2 IMPDH2 INCENP INTS1 INTS3 IPO5 IPO7 IQGAP1 IQGAP3 IRAK1 IRS4 ISOC1 ISY1 ISYNA1 ITIH4 IVL IWS1 JUN JUP KAT7 KDM2A KDM2B KDM5B KHDRBS1 KHDRBS3 KHSRP KIF18B KIF22 KIF23 KIF2A KIF4A KIN KITLG KNOP1 KPLCE KPNA1 KPNA2 KPNA6 KPNB1 KPRP KRI1 KRR1 KRT1 KRT10 KRT13 KRT14 KRT16 KRT17 KRT2 KRT23 KRT3 KRT33A KRT4 KRT5 KRT6A KRT6B KRT6C KRT71 KRT77 KRT78 KRT80 KRT84 KRT9 L3MBTL2 L3MBTL3 LAMA2 LAMTOR3 LARP1 LARP4 LARS1 LAS1L LASP1 LBR LCP1 LDHA LDHB LEO1 LETM1 LGALS1 LGALS3 LGALS7 LIG3 LLPH LMNA LMNB1 LMNB2 LOC102724594 LPCAT1 LPGAT1 LRPPRC LRRC59 LSM14B LTF LTV1 LUC7L LUC7L2 LUC7L3 LUM LYAR LYPLA1 MACF1 MACROH2A1 MACROH2A2 MAD1L1 MAD2L1 MAD2L2 MAGED2 MAGOHB MAGT1 MAIP1 MAP1B MAP2 MAP4 MAP7D1 MARCKSL1 MAT2A MATR3 MAX MAZ MCAT MCCC2 MCM2 MCM3 MCM4 MCM5 MCM6 MCM7 MCRS1 MCTS1 MCU MDC1 MDH1 MDH2 MDN1 MECOM MECP2 MEN1 METAP2 METTL13 METTL15 MFAP1 MFGE8 MGA MGST2 MKI67 MKKS MKRN2 MLH3 MLLT1 MOGS MPC2 MPHOSPH10 MPHOSPH6 MRE11 MRFAP1 MRPL15 MRPL16 MRPL19 MRPL24 MRPL28 MRPL37 MRPL39 MRPL4 MRPL50 MRPS10 MRPS11 MRPS14 MRPS15 MRPS16 MRPS18B MRPS2 MRPS21 MRPS22 MRPS23 MRPS24 MRPS25 MRPS26 MRPS27 MRPS28 MRPS31 MRPS34 MRPS35 MRPS5 MRPS7 MRPS9 MRTO4 MSH2 MSH3 MSH6 MSI1 MT-CO2 MTA1 MTA2 MTAP MTF2 MTFP1 MTFR1 MTFR1L MTHFD1 MTHFD1L MTPN MTREX MUCL1 MYBBP1A MYEF2 MYH14 MYH9 MYL12B MYL6 MYLK MYO1B MYO1C NAA50 NACA NACC1 NAGK NAP1L1 NAP1L4 NAT10 NCAPD3 NCAPG2 NCBP1 NCBP3 NCCRP1 NCLN NDUFA10 NDUFA13 NDUFA5 NDUFA6 NDUFA8 NDUFAB1 NDUFAF4 NDUFB10 NDUFB4 NDUFS1 NDUFS2 NDUFS3 NDUFS8 NDUFV1 NDUFV2 NEK4 NFS1 NIFK NIPBL NIPSNAP1 NKAP NKRF NLE1 NLRX1 NME1 NME3 NOC2L NOC3L NOC4L NOL11 NOL6 NOL9 NOLC1 NOM1 NOMO2 NONO NOP14 NOP16 NOP2 NOP53 NOP56 NOP58 NOP9 NPEPPS NPM1 NPM3 NR2C2 NR2F1 NR2F2 NSA2 NSMCE4A NSUN2 NSUN5 NT5C3A NT5DC2 NTHL1 NTPCR NUCKS1 NUCLEOLIN NUDC NUDT21 NUMA1 NUP107 NUP133 NUP155 NUP160 NUP205 NUP210 NUP85 NUP93 NUP98 NVL OBI1 OBSL1 OGN OLA1 OPA1 ORC3 ORC4 ORC5 OS9 OSCAR OXA1L P4HB PA2G4 PAF1 PAFAH1B1 PARK7 PARN PARP1 PATZ1 PAXBP1 PBRM1 PCBP1 PCBP2 PCGF2 PCGF3 PCID2 PCK2 PCMT1 PCNA PDCD11 PDCD6 PDHB PDIA2 PDIA3 PDIA6 PDLIM1 PDS5A PDS5B PEBP1 PELO PELP1 PES1 PFDN2 PFKP PFN1 PFN2 PGAM4 PGAM5 PGK1 PGM2 PGRMC1 PHB1 PHB2 PHC1 PHC2 PHC3 PHF14 PHF5A PHF6 PHF8 PHGDH PIGK PIGR PIN1 PISD PJA2 PKM PKN1 PKP1 PKP3 PLD3 PLEC PLEKHA6 PLK1 PLRG1 PLS3 PMP2 PNISR PNKD PNN PNO1 PNP PNPLA6 POF1B POGZ POLDIP2 POLDIP3 POLE3 POLK POLR1A POLR2A POLR2B POLR2C POLR2E POLR2H POLR2I POLR2L POLRMT POM121C POP1 POTEI PPA1 PPA2 PPARD PPHLN1 PPIA PPIB PPIE PPIG PPIH PPIL1 PPIL3 PPIL4 PPL PPM1G PPP1CA PPP1CB PPP1CC PPP1R9A PPP2R1A PPP2R1B PPP2R2A PPP6C PPP6R1 PPP6R3 PQBP1 PRC1 PRDM10 PRDX1 PRDX2 PRDX3 PRDX4 PRDX5 PRDX6 PRELP PRKDC PRMT5 PRORP PRP4K PRPF19 PRPF3 PRPF31 PRPF38A PRPF4 PRPF40A PRPF6 PRPF8 PRPS1 PRSS1 PRSS2 PRXL2A PSAT1 PSIP1 PSMA2 PSMA4 PSMA5 PSMA6 PSMA7 PSMB1 PSMB2 PSMB3 PSMB5 PSMB6 PSMC2 PSMC3 PSMC6 PSMD14 PSMD2 PSMD9 PSME1 PTBP1 PTCD3 PTGR1 PTMA PTPMT1 PTPN21 PUF60 PWP2 PWWP2A PYCR1 PYCR2 QDPR QKI QPCT QPCTL QSOX1 RAB14 RAB15 RAB2A RAB5C RAB7A RACK1 RAD18 RAD21 RAD23B RAD50 RALY RAN RANBP1 RANBP2 RANBP9 RANGAP1 RARS2 RBBP4 RBBP6 RBBP7 RBFOX2 RBKS RBM10 RBM12B RBM14 RBM15 RBM15B RBM17 RBM22 RBM25 RBM28 RBM34 RBM39 RBM4 RBM4B RBM5 RBM8A RBMS3 RBMX RBMX2 RBMXL1 RBMXL2 RBPJ RCC1 RCC2 RCN1 RCN2 RCOR1 RCOR3 RDX RECQL REXO2 RFC1 RFC2 RFC3 RFC4 RFC5 RFT1 RIF1 RING1 RIOX2 RMDN3 RMND5A RNASE7 RNF138 RNF2 RNH1 RNPS1 RO60 ROCK1 RP9 RPA1 RPF2 RPL10 RPL10A RPL11 RPL12 RPL13 RPL13A RPL14 RPL15 RPL17 RPL18 RPL18A RPL19 RPL21 RPL22 RPL23 RPL23A RPL24 RPL26 RPL26L1 RPL27 RPL27A RPL28 RPL29 RPL3 RPL31 RPL32 RPL34 RPL35 RPL35A RPL36 RPL36AL RPL37A RPL38 RPL4 RPL5 RPL6 RPL7 RPL7A RPL7L1 RPL8 RPL9 RPLP0 RPLP1 RPLP2 RPN1 RPN2 RPRD1A RPRD1B RPS10 RPS11 RPS12 RPS13 RPS14 RPS15 RPS15A RPS16 RPS17 RPS18 RPS19 RPS19BP1 RPS2 RPS20 RPS21 RPS23 RPS24 RPS25 RPS27 RPS27L RPS28 RPS3 RPS3A RPS4X RPS5 RPS6 RPS7 RPS8 RPS9 RPSA RRBP1 RRM1 RRP1 RRP12 RRP1B RRP36 RRP7A RRP8 RRP9 RRS1 RSF1 RSL1D1 RSU1 RTCB RUVBL1 RUVBL2 S100A10 S100A11 S100A14 S100A16 S100A7 S100A8 S100A9 SAFB SAFB2 SAMD1 SAMHD1 SAP18 SARNP SARS2 SART1 SART3 SBDS SBSN SCAF1 SCAF11 SCD SCFD1 SCMH1 SCML2 SCO2 SCRIB SDAD1 SDE2 SDF2L1 SDF4 SEC22B SEC31A SEC61A1 SEC61A2 SEC61B SEC63 SELENBP1 SENP3 SEPHS1 SEPTIN7 SEPTIN9 SERBP1 SERPINA12 SERPINB12 SERPINB13 SERPINB2 SERPINB3 SERPINB4 SERPINB5 SERPINC1 SERPINH1 SERPINI2 SET SETD1A SETDB1 SF1 SF3A1 SF3A3 SF3B1 SF3B2 SF3B3 SF3B5 SF3B6 SFMBT1 SFMBT2 SFN SFPQ SFSWAP SFXN1 SFXN2 SFXN4 SH3BGRL3 SIN3A SKIC8 SKP1 SLC16A1 SLC1A5 SLC25A1 SLC25A10 SLC25A11 SLC25A12 SLC25A13 SLC25A17 SLC25A19 SLC25A21 SLC25A22 SLC25A3 SLC25A4 SLC25A40 SLC25A5 SLC25A6 SLC2A1 SLC3A2 SLIRP SLTM SLU7 SLX9 SMAD9 SMARCA1 SMARCA4 SMARCA5 SMARCB1 SMARCC1 SMARCE1 SMC1A SMC2 SMC3 SMC4 SMC6 SMN1 SMNDC1 SMPD4 SMU1 SNAP47 SNIP1 SNRNP200 SNRNP40 SNRNP70 SNRPA1 SNRPB SNRPD1 SNRPD2 SNRPD3 SNRPE SNRPF SNU13 SNW1 SOD1 SOD3 SON SP3 SPC24 SPCS2 SPCS3 SPEN SPIN2B SPNS1 SPOUT1 SPTAN1 SPTLC1 SQSTM1 SRBD1 SRCAP SREK1 SRP9 SRPRA SRPRB SRRM1 SRRM2 SRRT SRSF1 SRSF10 SRSF11 SRSF2 SRSF3 SRSF4 SRSF5 SRSF6 SRSF7 SRSF8 SRSF9 SRY SSB SSBP1 SSR1 SSR3 SSRP1 STAG1 STAG2 STAU1 STK38 STOML2 STRAP STRBP STT3A STX5 SUB1 SUCLA2 SUCLG1 SUCLG2 SUGP2 SULT2B1 SUMO1 SUMO3 SUN2 SUPT16H SUPT5H SUPT6H SURF1 SURF6 SUZ12 SYMPK SYNCRIP SYNJ2BP TAF6L TAGLN TAGLN2 TARBP1 TARBP2 TARDBP TARS2 TASOR TBCA TBCK TBL2 TBL3 TC2N TCEAL4 TCOF1 TCP1 TDRKH TECPR1 TECR TELO2 TERF2 TERF2IP TEX10 TF TFB2M TFIP11 TGM1 TGM3 TGM5 THOC1 THOC2 THOC3 THOC6 THOC7 THRAP3 TIMM13 TIMM23 TIMM29 TIMM44 TIMM50 TIMMDC1 TKT TLN1 TMA16 TMCO1 TMED10 TMEM109 TMEM126B TMEM177 TMEM263 TMEM33 TMEM40 TMEM41B TMEM70 TMPO TNPO1 TOE1 TOLLIP TOMM20 TOMM22 TONSL TOP1 TOP2A TOP2B TOR1AIP1 TOR1AIP2 TP53 TP53BP1 TPD52L2 TPI1 TPM3 TPR TPT1 TPX2 TRA2A TRA2B TRAP1 TREX2 TRIM21 TRIM24 TRIM26 TRIM27 TRIM28 TRIM29 TRIP12 TRIP13 TRMT10C TRMT1L TRRAP TSR1 TTF2 TTN TUBA1A TUBA1C TUBA4A TUBB TUBB2A TUBB4A TUBB4B TUBB6 TUBG1 TUBGCP2 TUFM TXN TXN2 TXNL1 TYMP U2AF2 U2SURP UAP1 UBC UBE2L3 UBE2N UBE2O UBE2V1 UBE3C UBR5 UBTF UCK2 UFC1 UFM1 UHRF1 UMPS UNC45A UQCR10 UQCRC2 URB1 USP30 USP39 USP48 USP5 USP7 USP9X UTP14A UTP18 UTP20 UTP25 UTP3 UTP4 UTP6 VAPA VBP1 VCAN VCL VCP VDAC2 VDAC3 VIM VIRMA VPS26A VPS29 VPS4A VRK1 VWA8 WAPL WARS1 WBP11 WDFY1 WDR11 WDR12 WDR18 WDR26 WDR3 WDR36 WDR43 WDR5 WDR6 WDR75 WDR76 WTAP XAB2 XPC XPO1 XRCC1 XRCC5 XRCC6 XRN2 YARS1 YBEY YBX1 YBX3 YLPM1 YME1L1 YOD1 YTHDC1 YTHDF2 YWHAB YWHAE YWHAG YWHAH YWHAQ YWHAZ YY1 ZBTB10 ZBTB11 ZBTB33 ZBTB9 ZC3H11A ZC3H14 ZC3H18 ZC3H4 ZC3HAV1 ZCCHC10 ZCCHC17 ZCCHC8 ZFP91 ZFR ZG16B ZKSCAN8 ZMYM2 ZMYM3 ZMYM4 ZNF148 ZNF207 ZNF280C ZNF281 ZNF324 ZNF326 ZNF346 ZNF384 ZNF428 ZNF512 ZNF579 ZNF629 ZNF638 ZNF687 ZNF689 ZNF768 ZRANB2
Column: NIHMS1954671-supplement-ProteomicsTable.xlsx-collapsed_proteins-Unnamed_5

Genes (15): CBX4 CSNK2A1 CSNK2A2 CSNK2B DDB1 NSMCE2 PIAS1 PIAS2 PIAS3 RAD18 RANBP2 RNF138 SENP3 TRIM27 USP7
Column: NIHMS1954671-supplement-FigS1-S4_TabS1-S2.pdf-0-Sequence

Paper: PMC10777863
